Paper: PMC10747733
Gene lists read by software from the paper's tables and supplementary files (Rummagene). Names were converted to human gene symbols, whatever the organism studied; row order is not kept.

Column: pharmaceuticals-16-01706.nxml--Potential_Inhibition
Caption: gastrointestinally. Prediction of putative drug–drug interaction by cytochrome P450 (CYP) inhibition is presented in **Table 4**  Predicted drug–drug interactions via cytochrome P450 (CYP) for WZ1–WZ4WZ1CYP1A2CYP2C19CYP2C9CYP2D6CYP3A4
Genes (5): CYP1A2 CYP2C19 CYP2C9 CYP2D6 CYP3A4
